Paper: PMC8761743
Source: Rummagene, which extracts columns of genes from supplementary tables. Genes are given as human symbols even where the study used another organism, and not in the table's order.

Column: Table_2.xlsx-DE-mRNAs_at_24hpi-gene_name
Caption: Click here for additional data file
Genes (2148): CTDSPL, P2RX4, RASGEF1B, EDN3, RPS28, ELOVL6, ATP6V1G1, TIMP4, YRDC, C1QC, MICOS13, OXCT1, RASL12, ZC3H12A, FAT3, KCNIP1, PDCD4, PTCHD4, SEMA4D, STEAP4, ASB12, CACNA2D3, MTTP, COL28A1, LRP3, SEC61G, NRDC, ALDH18A1, USP40, TNFSF8, RPS2, GALNT8, ST3GAL6, FABP6, BCO1, ENKUR, NXPH1, ATP6V1G3, NT5DC2, CMTM6, NR4A3, EEF1A1, IFT80, PFKM, CHCHD6, CYGB, SWI5, FBLN1, C5, EXOG, EFCAB3, CYTL1, DYRK3, SASS6, MRPS21, FBXO30, ACTC1, NGFR, KCNH1, LRRC14B, FGD6, APAF1, BDKRB1, IL6ST, DOK5, KLF3, MRPL18, PPP2CB, ZCCHC2, CACNB2, PMS1, GPR39, ERBB4, ECM1, TYRO3, DRC1, SBSPON, KCND3, FNDC11, NUTF2, HIC2, DHCR24, MIX23, BRWD1, SEMA5B, RPL12, OGFR, B3GAT1, ENO1, PLA2R1, SLC35F3, ATP11C, SEMA3A, DMGDH, TMBIM4, GMDS, ATP5MJ, SSR1, EI24, SDR16C5, TSC22D1, PTGS1, TSPO, STEAP2, LY75, ATG2B, RINT1, RPS25, IFNAR2, PCMTD2, ZCCHC14, LAMA3, RPL36, DLL4, ADI1, GDF7, VASH1, HSPA8, NID2, STARD3NL, PAPPA, IL17REL, RASSF9, JAK1, HIGD2A, ATP8A1, TRMT9B, MORC4, ITGBL1, NDUFS6, ARL5A, DNAJC13, BEND6, TBC1D24, LPAR1, CDKL5, FKBP10, GRIK2, GPER1, IFITM1, GLCE, NEDD9, RHOU, ARPP21, LYVE1, DNAI1, PPM1F, GATA3, INSIG2, ALK, STK17A, KITLG, SNRPB, NDUFA5, FAS, M6PR, PI15, IL6, LHX6, KLHL33, SH3GL3, SLC2A6, DCAF17, CAVIN4, ELAPOR1, KIF17, RRN3, RUVBL1, DEPTOR, FSD2, CDC14A, INTS13, P2RX7, RUNX2, ABCF2, IGSF11, KERA, SNU13, CH25H, PCTP, TRIM13, GXYLT2, TNFAIP3, ARRDC2, ACO1, MRAS, IL12RB1, HSPE1, IMPG2, ASPNAT, DPP4, KDELR2, DNAH10, ALDH6A1, NEURL1, PTCHD1, HSD17B12, ADRA2A, GALNT16, GPR160, HOXC9, DIDO1, KCNMA1, KIF1A, SERPINH1, ABCE1, MINDY4, CXXC5, TAPBPL, CENPV, HLF, RPS16, TRAF2, SERPINF1, GDA, CFLAR, GAB2, HSPH1, CLMP, EPHA4, CFAP69, ELOVL4, PLXNC1, UFD1, TMEM258, TOR1B, ATP5F1C, MGST3, RILPL2, YJEFN3, EIF4A2, YPEL1, TCF7L2, ANO8, SELENOP, GPC6, MYO16, YWHAQ, KHDRBS3, APCDD1L, HSPA9, PTPRO, DNAJB9, DRAM2, PAX3, ZDHHC20, SMYD1, SENP7, AIFM1, PARP1, LPP, ASIP, NCKAP5, CITED4, LSP1, MDGA2, SEC63, NBEA, BAZ1A, SRL, ATP8A2, CKMT2, GALNT11, WNT9A, SYN3, FDFT1, PDE11A, EYA1, RPS15A, PCP4, ENTPD3, NKIRAS1, TOMM22, NUGGC, CNN2, LAPTM4B, SLC35F5, PAWR, NAMPT, ANGPT1, LCP1, GAS2, FABP3, SDF2, CLN6, SLC17A6, FREM2, FOXO6, TNK2, PXK, RASGRP1, MYOG, MPPE1, ELL, CHP1, PYCR3, ACOD1, SEPTIN10, SCNN1B, STARD5, NFRKB, CMYA5, ANO1, ATP5MK, ID3, COMP, CCT8, ZC2HC1B, ACSL1, APOH, CCND1, COL19A1, KCNMB1, PIBF1, OTUD7A, NSG2, FAM241A, MYCBP, CYCS, AGTRAP, PRKD1, POPDC3, BRK1, LDHB, MC5R, SLC35F1, NOVA1, USP25, RND3, CDK19, IMMT, RB1, MAST2, HACE1, RPL26L1, COL11A1, OSTC, SNX10, GNG10, TOM1L1, HUNK, CEBPD, PRG4, PSMA5, ANKRD1, GPR63, OLA1, FH, PELI2, CFAP77, WDR48, FUNDC1, DNAH8, CD83, IL34, PCDH17, OSGIN1, CACNA1E, LPL, SLIRP, ITIH5, SLF2, RPS20, IRF4, REL, PTP4A1, NDUFB5, FGA, ERO1A, FARSB, CRABP1, TMEM150C, NDUFA10, IGFBP4, PHGDH, DECR2, MYBPC3, CCDC141, CSF1R, MAMDC2, FTSJ3, CCN4, MRPS11, USP14, HACD1, SYTL5, NMS, SDF4, KDM1B, NKTR, CSRP2, CDH17, ABCD3, RBX1, HAAO, ANKRD28, GALC, TERB2, TRAF1, SPHKAP, VWF, SLIT1, ACTR6, EIF2S1, CFL2, TANGO2, EGFL6, GPI, CPZ, ATP5F1E, ADK, APOBEC1, SNRNP40, LACC1, SATB2, LGR5, CORIN, MCF2L2, NELL2, STMN2, THBS4, CHCHD2, KLHL41, TUBB4B, DOK7, MDH2, BEST3, RPS7, FGF2, SFRP2, NTF3, USO1, MDFIC, AGPAT4, TNIP1, DUSP16, DCX, CMPK2, TIFA, SAMD12, PLD5, LAPTM5, PKDCC, TMEM123, TTLL6, ATP5IF1, CGAS, OLFML2A, ACVR2B, SRP14, NKAIN4, CCDC28A, SNAI2, SLC26A7, SCNN1D, P2RY13, SYNPO2L, RPLP0, KCNB1, HECTD2, DGKI, CASQ2, SNAP91, EFR3B, CPSF4, TMEM220, METTL15, NELL1, PYCR1, JPT1, RPSA, FHL2, NAAA, IL31RA, FBXO21, MCF2L, ANKRD6, TMEM182, TMEM140, COPE, HIF1A, PAG1, F10, FAM3D, ABI2, COXFA4, PTBP3, TRIM14, GFRA2, FAM174B, CRYBG1, SRPRA, APOBEC2, THBD, MDM2, SLC35B1, GALNT17, TTPA, TOGARAM2, FOXK1, DUSP1, SMAD9, NANP, NUS1, GAL, RP9, TLR3, SDK1, INHBA, ITPKA, PRICKLE4, ZNF507, MRPS28, PARVG, IP6K3, NUAK2, PLCL1, HOMER2, MTCH2, ZC3H7B, PARP4, NDUFS5, CHD9, HRAS, TPP1, SPATA13, SEMA3G, PLS3, LMBRD1, ART5, CACNA1S, TSHZ3, CD36, SDCBP, CGNL1, MYL1, SNRPA1, RBFOX1, NECAB3, FYCO1, ENTPD1, GPR161, SSR2, GABRA1, TACC3, DRAXIN, RNF24, PYURF, ATP10D, THOP1, NAB1, ADD3, NCF4, DPYS, RIPK2, UVRAG, CHRND, F3, TMOD1, RAB5IF, NUB1, LRRC74B, PMEPA1, GPC1, HYOU1, MTNR1A, APPL2, CRY2, ELMO2, TRAPPC4, CABLES1, DCLK3, USP13, SLC9A9, DYNC1I1, SLC6A19, PTN, ELOVL2, FAM185A, CTXND1, MYADML2, EIF3L, KCNRG, DNAH5, DMD, MYBPC1, KYNU, SEC61B, DOHH, GNA13, IGFBP7, MSRB1, PTCHD3, ENPP2, ALPK1, AFAP1, ADGRA1, NQO2, SGMS1, DOCK9, SALL4, NPDC1, CD2, IRF1, IKBKE, ZNF385D, SOX2, ABHD8, BIRC2, LATS2, SEC61A1, JADE2, PPM1L, CPLX1, EPHX4, NR4A1, MORC3, TENM2, GRTP1, ATRN, ALKBH3, RBM38, SERPINE2, TRIM25, ALAS1, SNX3, BAK1, MGST2, RPL14, THUMPD2, ISL2, PTGS2, GRB10, UNC5B, GDPD2, SPP1, LIN9, IGSF9B, SBNO2, YWHAG, GALNT2, SFXN1, TMEM106A, SMC6, LIPA, TMPRSS15, BCOR, RHCG, TLL2, RASA2, PKN3, SUN1, PAM, CENPX, TP53I11, CREBL2, WDPCP, SEC22B, MLLT11, RARS1, PHACTR3, WDR1, MRPL54, JPH2, NPTXR, LRRC59, RBPJ, CDH19, FHL1, AQP3, TNC, DENND4A, CHRNG, ZBTB21, SLC2A12, CARMIL1, MOB3C, NPM3, CNTNAP4, TMEM178B, RNF19B, PDPN, CCL19, MYOZ2, ASTN2, BMP5, UMODL1, TUBGCP5, CACFD1, CRHR2, GSC, NDUFS3, FRAS1, TACR3, COL9A3, FOXS1, FBXO40, ATOX1, LRCH3, CDH4, EEF1A2, FRMD3, MMP11, VCAN, PPIC, LIMA1, SCD5, MYL3, STEAP1, CELF2, CAPN9, HSPB8, NEXN, AATF, RNLS, POGLUT2, JPT2, TIPE3, SSR3, TRAF3IP2, STOML1, DIRAS2, DACH2, FSTL3, CTNNA3, CLSTN3, CCNA1, GUCY1A1, SMC2, TTLL10, SPINK2, IRF8, ATP5F1A, CFAP52, SFT2D2, ACO2, ZCCHC17, KLC1, DHCR7, CDH5, ACSL4, SLCO1A2, NPC2, EDNRB, ALPK2, SNRPF, ROPN1L, SGMS2, POLR3K, TOMM7, IL18R1, FNDC1, EIF2B3, OPTN, SPSB1, DCLK2, CPXM2, MEMO1, TSC22D3, MBD4, CD9, IL22RA2, MPC1, LPCAT2, CIITA, MANEA, SLC11A2, MTUS2, PDIA4, SLC25A43, PRDX6, ST6GAL2, MICOS10, CAMKK1, RIGI, GADL1, PROZ, PSME3, RFX6, RPS8, CARS1, SLC25A3, ASB2, KIRREL3, ETV1, PIK3IP1, TMEM272, DKK2, SAP30, EDNRA, SERINC1, REEP1, SUFU, FADS2, GRIA3, NAV2, SPPL2A, TBX2, KCNG3, NTSR1, GCN1, DENND10, ACTR3B, MAIP1, MYOM1, SPI1, SETD3, VCL, PLAT, MYBPH, RPL32, FKBP3, KLHDC8B, HINT1, LMCD1, ADAMTS9, CRELD2, PYGB, GALNTL6, UQCC5, FHIT, EGF, RD3, SLITRK1, SYPL2, DCP1B, UNC45B, RPL39, STAMBPL1, CMTR1, FILIP1, MB, ACTB, ZC3H12C, IPO7, ELAVL4, NRAP, NCOA7, ARID2, CAV3, IRF2, PLCXD3, ZNFX1, PIK3C2G, SNX6, CLBA1, ZGRF1, TPH2, GPA33, IFITM5, TCEA2, SLCO5A1, SORBS1, PIK3CD, TNFAIP8, POLR2L, TDRD9, NFIL3, CHIC1, CRMP1, GLUL, HSPD1, NRARP, GALK2, TM6SF1, NINJ1, HIPK3, HIVEP3, ACTA2, OAT, ATF3, EMC8, TNS3, GRAMD2B, MAP7D2, BBOX1, RFT1, MAP1LC3C, MCTP2, ACTN2, ERMP1, MYNN, NUDT12, CNTN5, MGAT4D, RAD51B, JAG2, CHRNB2, PHLDA2, NRGN, VOPP1, N4BP2L1, PTH1R, IARS1, RUBCN, NSMF, MORN2, AGBL1, CAPSL, GULP1, SLC46A2, SRD5A2, STK32B, RNF135, ABTB1, IL17RA, TEX261, SYT7, INO80D, CORO6, ENTPD7, MAFF, ATP5MG, GSDMA, IRF7, TRIM55, MDK, LINGO1, ERG28, ZNF236, RPS3A, SOCS1, TMEM86A, SPSB4, PTPN3, PDE8A, GOT1, SUSD1, UBE2J1, GALNT14, CNOT9, TNFRSF4, PLPPR3, ATP2A3, MYOD1, ADTRP, PHB2, HMBS, HELB, NUP85, WSB2, TRARG1, TNNI2, DHRS12, PSMB4, ANKRD33B, SEMA3C, INKA2, TMEM62, MTMR6, NDUFA1, RPL10A, LYZ, DNAAF11, PERP, ANKRD22, GPX3, RPL7, EHF, SLC39A12, STT3A, MYOT, PLCXD2, RPL35, SLC6A2, TMEM233, EPAS1, ST8SIA1, DIO3, GCG, ATP5MC1, PPM1E, SIK1, TTYH3, ARMC3, FZD4, FGFR1OP2, RPL15, KLHL14, COL10A1, BLK, PRDM1, RPL4, MYEF2, ZNF521, ACAA1, TGFBR2, SLCO4A1, TPM1, CPE, MTRR, ATP6V0A2, EEF2, SH3RF3, DTNA, TMEM204, SETD7, MPP7, SDC4, NLGN4X, ALPK3, AHCY, DTX3L, PPDPF, NDUFB2, RPS11, FGF12, GREM1, PTGES, SUDS3, HSPB2, RPS14, ACACA, RPS6, DHX58, IRAG1, HSPA2, CPNE8, IL20RA, PTGR1, TTC9, TMEM214, NKX2-2, DDOST, KLHL40, BMP6, ABLIM2, CAPS2, IL16, SYCP2L, TTLL5, SLC25A30, TNIP2, NFKBIA, SAA2, COL8A2, DHRS7, COL12A1, POP5, CLDN14, GCH1, CNTRL, LRRN4, MLC1, TENT5D, COL9A1, TMEFF1, TNNT2, LNPEP, KCNAB1, CD200R1, RNF114, IL4I1, DKC1, GINM1, KLHL15, DAD1, RBMS1, GMPR, WDR64, ARX, TNNC1, CPT1A, NSDHL, SELENOM, ACSS1, SMARCB1, PALLD, SLC22A3, PPM1K, PATJ, BOK, LRP5, FGF10, EEF1D, EIF3M, PFDN1, MED12, UBA2, FABP7, GBE1, PLEKHS1, MYH10, JAM3, CXCL12, TUT4, IL10, TFPI2, CLIC2, TNNT3, SAPCD2, IFIH1, SH3GL2, GALNT15, COL25A1, FADD, SLCO4C1, TEX9, SRM, TPM4, CRYL1, FLT4, MLKL, MEAK7, TRIM35, YBX3, ERC2, LRP4, PHF19, FNDC3A, PBDC1, TADA1, HMGCR, TMEM67, CPM, LRP6, LIPT2, VPS13D, PLIN2, PPA1, CCT5, RIOK3, GNAZ, SUSD6, HOXC10, EVL, DDX60, KCNH4, SEC14L5, SGPL1, LRRC4C, TXNDC17, GDPD4, ATP1B1, SUCLG2, GGT5, TNFRSF11B, C1QTNF12, RTN4R, HDDC2, EIF3B, NMI, STAC3, PTPRZ1, TP63, XIRP1, NKAIN2, KLF13, ATRNL1, TGFB2, ERO1B, CCT7, RPS27L, PDGFA, ASPG, RBL1, LUZP2, FOXP2, PAK6, BMX, DYNLT1, MRPL3, APCDD1, MYLIP, YIPF1, EPRS1, OLFML1, UBL5, ETNPPL, RGCC, MLIP, LHFPL3, AP1S2, MAPRE1, RNF122, KCNS3, NOP16, ALOX5, MAPKAPK3, EMILIN2, MXRA5, GPC4, ACTA1, IMPG1, TMEM129, THY1, SMOX, ANTXRL, ENY2, ZFYVE21, EFCAB7, NFYA, GOSR1, ZC3H12B, TRAF3, FOXP1, DBI, NMU, ALDH1L2, RBM20, ANKS1B, RFFL, RMDN3, TRIM24, RICTOR, GPX4, RALY, TOMM20, TMTC1, SVEP1, FAH, NLRC5, JPH1, SCUBE3, SOWAHC, NFKBIZ, MC2R, POLDIP2, NPW, INSC, KCNK2, PLEKHM1, CAPN5, LDAH, GATM, DPH5, JADE1, BDKRB2, MYOZ1, C1R, SDC1, LRRC17, CNP, ATAD3A, POPDC1, ATP6V0E1, PTPRT, MXI1, CMIP, CLHC1, TBXAS1, JCHAIN, EIF3E, FOXO4, CD47, PDCD2L, RAP1GAP2, HSPB7, DPT, DENR, ANKRD12, SMPX, HIVEP1, ASRGL1, MAP3K8, MRPS16, SUSD3, RNF19A, IL7R, TNNI1, DOCK2, MAP3K5, OXTR, VIPR2, TNFAIP6, JAK2, RPS23, NMNAT3, PDE3B, DAB1, ATP5MC3, WDHD1, SCEL, FLT3, BCL2L15, ISLR, GPHN, CNTNAP5, PSTPIP2, PDE3A, ADPRHL1, CHST11, SGCG, COPS3, EPHA7, CD74, MMP2, PLEKHG1, CAPN3, USP18, PPIL1, PPP1R42, STAB1, EML6, ITGB8, PCOLCE2, SLC43A2, SKIL, AK5, BRD9, CSRP3, ADAMTS17, PSMA3, ADORA2B, NEB, SH2D4A, ZDHHC15, TSPAN7, PHPT1, FOSL2, CKB, OPCML, CMTR2, LNX1, DCLK1, ENPEP, SPOCK1, RSBN1L, MAP3K7CL, VSX1, PLB1, DHRS3, TRAF5, SOSTDC1, GAD1, CACNG1, CRISPLD2, CIB1, PNO1, ZNF207, TXNDC5, TDP1, METTL4, LIF, AKR1D1, RAB26, TBL1XR1, RPS3, SLC35D4, INIP, TBCA, LIMCH1, LYPD6, ARL14EP, MEIS2, CX3CL1, CACNA1C, SLC6A11, EFNB2, COL6A6, SPTLC3, TUBB6, CXCL14, KCNT2, DTYMK, CFAP299, COL14A1, FAM184B, ARSB, MRPL2, IL12B, TRPM1, EYA4, RGSL1, CLMN, RGS2, TAP1, CHCHD3, ST8SIA2, SLC71A2, RTN4, PKHD1, OAZ2, PPIH, KLHL5, SSBP1, CACNG3, ADGRL2, CIAO1, KCNK5, NDUFB8, RUNX1, ETV6, TNFSF13B, ARHGAP8, LIMD1, TBX18, PFKFB3, IP6K2, TMEM100, ADAMTS5, HOPX, YBX1, NECAB1, GPCPD1, IRAK2, VASH2, EPHB6, MOV10, TTC3, CNTN6, LMTK2, IL23R, ACTN1, RPS15, NOX4, MYL9, ACSBG1, MEF2C, GASK1B, GTF2A1L, RSAD2, C1QA, SQLE, NGB, ADGRD2, FAM162A, DOCK4, BMF, STRIP2, FAM43A, PDCD1, PLEKHH2, DSEL, TMEM132D, C1S, PARPBP, ASB5, OLFM1, ESCO1, RGS20, GALNT6, WDFY2, DCHS2, MRPL20, LIPG, BUD23, AKAP6, HEXB, HYCC2, FOXRED1, TTL, ELAPOR2, HDLBP, DHX8, COL20A1, SHISAL1, MRPL23, TPD52L2, RPLP2, COL4A1, KIF24, SLC67A1, RPL5, ARF5, THRB, SNRPD1, KAZN, KDELR3, ORC1, RDH10, EMSY, CD7, RPL7A, B2M, RPL23A, RPL24, ARF4, GJD4, SCG5, DENND3, COL4A5, IDH2, TAFA2, ITGA2, SNCA, PACSIN3, URM1, ADSL, SRA1, CAMK1D, HMGB3, PLPP3, RERG, EPYC, D2HGDH, ZC3H6, CRIP1, NRBP1, LSS, STRA6, WNK2, TNFSF10, STX17, FGF22, GPR146, PML, DNAJB11, CDR2, SLC1A4, RPL3, RPL27A, CCN3, AP2S1, PHB1, CTPS1, ARHGEF4, PIGR, AGTR1, NR1D2, ITM2C, XYLT1, UPF2, SYDE2, LRRK1, RFTN1, SLC7A2, FN1, CDK8, CAP2, NIPSNAP2, CARMIL2, KCTD16, MED22, ITGA4, ROMO1, TECTB, PPP2R3B, EHBP1, IL13RA2, AZIN2, FAM120B, SNX29, NUDT16L1, PLA2G4A, SEPTIN6, SGTB, EGFR, ECHDC3, RPL21, KLF15, LMO1, GLRA3, CP, METTL8, NUDT9, CLEC19A, RPS17, CCT2, C1QBP, CTSL, ABTB3, TDRD6, MYH7B, AFAP1L1, ENTREP2, RPL13, STING1, APOA1, SYNJ2, TRANK1, CHCHD7, PDZD2, BAIAP2L1, TRPA1, TIMP3, SLC6A15, IGSF21, CD44, DEUP1, GPHB5, DPM2, MRPS15, PAPPA2, GHITM, PIK3CA, CRAMP1, SEMA6D, CILP2, HM13, NID1, DCN, ZNF385B, NPM1, HECW1, FGF9, PLXNB2, RASL11B, PPP1R14C, SYT17, PKP2, MRNIP, RABIF, WDR77, ZNF821, PDLIM1, CREB3L1, MRPL12, TNIP3, UBR7, PIEZO2, SAT1, PDE1A, BOC, GOT2, ATP5F1B, BRINP3, KCTD8, RPS12, ETS2, DENND2D, CDK17, IL1RAPL2, LIN54, ASPA, RELL1, MPC2, TRABD, LY96, PTGER2, CREBRF, TSHZ1, GPC3, NPAS2, RYR2, PARP9, ABI3BP, CCDC134, YIPF7, MAPK14, GFPT2, ESR1, LMOD3, HABP2, ADAMTS13, TASOR2, LDB3, B3GALT1, MYO1F, MYO1E, CCNDBP1, EIF4EBP2, PHACTR2, PDE7B, CHL1, CACNG4, MMP7, ANPEP, GUCY1A2, SQOR, RRAGD, RPL18A, ADAMTS1, FZD9, CABP7, CHRNA1, SLCO3A1, ST8SIA4, SLC5A12, NR4A2, ATP5MF, NOS2, AMDHD2, TG, TNFAIP2, EPSTI1, TPD52L1, DRAM1, TRIM2, TF, FNDC5, PSME4, NFKB1, PTPRN2, VEGFA, OBSCN, RARRES1, FGFR3, SLC8A3, PRKCE, SIL1, PDE4B, TSPAN8, PABPC1, SMDT1, TRAF7, LRRC9, RPL29, LYRM4, RPL9, TMEM97, RPS27A, SHMT2, PTGDR, DPYSL3, IFNAR1, POLR2J, TNMD, RPS29, ST14, MYPN, MAN1A1, SLC25A6, COL4A2, SCARB2, NPNT, STMN1, ATP5PF, LUM, ITGA6, IDH3A, CD81, MICALL2, HTR1F, PIGY, TTF1, TBK1, FBLN2, RAPSN, GPM6A, COL13A1, SPRED1, PRLR, ACOX3, EXOC3L4, PALMD, SLC15A5, IGFBP3, LARS1, SHISA6, RAMP1, VGLL1, CCDC102B, SPECC1, ADGRG1, NRXN3, MTFP1, CA5A, CLTCL1, PM20D2, TAP2, SCIN, CADM1, IPO5, STAT1, OSBPL1A, MEX3C, MAEA, IFITM2, SLN, SAMHD1, ATP10A, SLC25A33, SHANK3, LRRC32, HEPACAM2, LPXN, ZDHHC8, MYLK, ARHGAP42, POU2F1, SH3BP2, RASL10B, TTN, HAPLN1, HGF, GTF2A2, SLC47A1, MAP3K20, NDUFA11, GEM, CPS1, IFNGR1, WHAMM, SSPN, TOP1, FSTL5, HINT3, ICOSLG, OTOG, MRPL28, TMC3, PGM5, POMT1, TBC1D14, SLC13A5, HELZ2, CADM2, GJA5, SLC25A29, CROT, TDRD7, ZYG11B, UBE2W, KCNH8, RHBDD1, ASNS, BCL11A, FLVCR1, PLOD1, BTBD6, TTC27, UTS2B, NCAM1, HAS2, STOX1, TRIM65, CD274, TNFSF4, TMEM51, HBP1, CEPT1, ZFYVE26, RPL27, PRR16, FBXL8, ACKR3, MMP17, ARL16, FASN, PEBP1, ERN1, LTBP1, MTSS1, MYOM2, MOCOS, DCT, PKNOX2, PRKCQ, FGD5, TBC1D4, HACD4, SLC38A6, CHRNA7, RTRAF, KLHL35, FKBP1A, STOM, AIMP2, ERICH5, PSMA4, METTL16, OC90, NHS, BTF3, GNPAT, FAM13C, ACLY, RPL30, IL2RB, LAMA2, L3MBTL3, HSP90B1, MAP2, BTK, TBC1D1, ANKRD9, TWIST2, KBTBD3, SIPA1L2, ACBD7, DSCAM, DUSP8, LRTM2, SRD5A3, SLC39A13, GJD2, NDUFA12, EIF3D, INPP5D, MCM4, KLHL31, ATP5ME, EIF4EBP1, MAP3K6, ITGB3, KCTD21, RAD23B, BST1, ATP2B2, RGS17, CRTAM, CASP7, P2RY12, PRSS35, SYNJ1, TCP11L2, ACAT2, ADRA2C, PKIG, GATA6, KSR1, SULF2, CDC45, MCU, ANGPT4, MMAA, RRAD, RBM43, AFAP1L2, CLDN1, GPX8, CDH12, MME, NDUFB6, ARG2, FLNB, IL13RA1, NACC2, ARPC1A, ADIRF, RBM24, SDHB, JAM2, FKBP7, NTN1, ERAP1, GRID2, NDST4, PRKAB1, THBS2, HMCN1, GPR132, RXFP1, EIF3F, FGF7, VCAM1, FCHO2, AMPD3, NIPAL2, NLGN1, REV3L, GHDC, BYSL, COPS7B, TLR4, PRELID1, SETX, MDH1, RAD50, IL6R, CRHBP, KCNK1, ZFP91, SH3BGR, TOMM5, POLE3, NPTX2, MARK1, RPS21, NF2, UST, PEX14, SRGN, PI4K2B, ARHGDIG, CDV3, METRNL, HS3ST1, MSMO1, AMACR, CXCL8, ATP5PD, PDCD1LG2, TOPAZ1, PXDC1, FADS1, MEF2B, PRIMA1, COBL, PMVK, NRCAM, DDT, TENT5C, HS6ST3, AHI1, DRP2, BAALC, ISL1, HMGCS1, TMEM158, PPP1R3C, SLC16A7, FRMD1, ASPN, GCNT1, CILK1, EFEMP1, TRIM66, SERP1, ARL3, RMC1, RASSF6, STK31, TEX2, PLAGL1, ACOX2, RAI14, PDLIM5, ELOVL5, PDGFRA, DRD1, MEIKIN, SYT4, TNFRSF9, RPL23, APMAP, NCALD, WWTR1, PRDX1, PSAT1, TMPRSS2, PPP1R3A, NDRG1, CNTN1, SOX6, ATP6V1D, RPN2, BEND2, PHACTR1, SPRY1, TRHDE, ABHD3, KCTD3, PLXNA2, FBXL4, INSIG1, IGF1, SFMBT2, RACK1, IFT27, SLC25A4, KARS1, ROBO1, LAMP3, CDON, TAX1BP1, BEGAIN, FMC1, RAB31, SLC66A3, TIGAR, ANGPTL1, ACKR4, ST8SIA6, CREM, MAB21L1, RCAN2, RPL35A, CARD19, SQSTM1, LY86, C1QTNF2, RPS13, TMSB15B, PRDX4, GABRA3, DRG1, HS6ST2, GAPDH, DGKH, MITD1, IGFN1, ARMH4, TAF4, EPHA2, LSM1, CHAF1B, CHCHD5, VGLL2, OLIG2, IL15RA, SLC25A5, MYLK4, COL21A1, CTSS, SERPINB1, PDE10A, EMC3, SLC35D2, TSKU, ACSL3, HSD17B7, TFCP2L1, PTPRU, RHOJ, IMPDH2, PTGFR, RBP5, RIT2, HPGD, FGF13, MXRA7, PTGFRN, LAPTM4A, NCLN, ADAR, APIP, CALCOCO2, NDUFB1, RPL8, FBH1, CRYAB, AP3M2, ATP5PB, DPP7, SRP72, GPR65, TMEM255B, RHBDF2, ABCC3, ACTR2, DDA1, SI, HS1BP3, TNNC2, MID1, CDYL2, G3BP2, COL3A1, KLHL32, COPG1, CLEC3B, NFASC, CLIC5, AACS, NISCH, EML4, B4GALNT4, MMD, ELP6, EIF3H, CDH15, TSPEAR, UCHL5, GPR137B, TGFB3, RAMP2, AK2, OGFRL1, ATXN7, MEI4, EEF1B2, CDH20, RPL38, SDF2L1, UCHL1, RPL34

Column: Table_4.xlsx-24hpi-SLF2
Caption: Click here for additional data file
Genes (223): NPW, EIF4EBP2, NDUFB2, CREB3L1, RAB31, PRDX4, SNRPD1, TMSB15B, MYOG, FMC1, PDGFA, MRPS16, FLT4, HSPB8, RPL34, NKX2-2, SLIRP, C5, CHCHD7, HM13, SAP30, PFKM, HELZ2, TNNC2, SYT7, TOMM20, RPL30, HSPB2, CCDC134, RNLS, NDUFS6, DAD1, SDK1, PNO1, BTF3, BTK, XIRP1, SELENOM, ATP5MG, NDUFA1, NDUFS3, DRG1, RPS12, RPL32, KLHDC8B, ADGRG1, TTLL6, SWI5, ATOX1, ATP5F1C, PFDN1, PPIH, TAP1, NRBP1, GJA5, BOK, RPL27, MAIP1, ENTPD1, CNN2, EEF1B2, CACNA1E, HSD17B7, NDUFS5, PTGS1, MRPL20, BRK1, MRPL2, GRTP1, RPS29, FKBP10, RTRAF, TPM1, RPL38, RPL18A, B2M, ATP5MF, ARL16, MDGA2, SSBP1, SYPL2, DPH5, HOXC9, KSR1, GOT2, GFRA2, TMEM258, POP5, WSB2, PPIL1, SERP1, RPS6, SDHB, ZFYVE26, URM1, ATP5IF1, POLR2J, POLE3, HDDC2, CNOT9, RPL35, DCLK1, NUGGC, DPM2, NUAK2, SMARCB1, DENR, RSAD2, RGCC, HACD1, PSMB4, PDE1A, TPM4, ATP5PF, CHCHD6, MRPL28, SDF2, POLR3K, COPS3, CPS1, SPINK2, C1S, RPL14, SDCBP, SNRPA1, YJEFN3, NECAB3, ASNS, CHCHD5, ELP6, SOX2, PML, IMMT, CILP2, LPXN, C1QBP, PCP4, DRP2, SMDT1, FABP7, TSC22D3, RILPL2, SRA1, ZNFX1, FABP3, EEF1A2, FKBP7, TAP2, PMVK, FOXO6, MYH7B, ENY2, PYCR3, RPS23, RARS1, SLC47A1, NDUFA12, RPL29, MRPL23, THBD, STOM, LMO1, FDFT1, FAM43A, LPAR1, PTGER2, NDUFB8, FSD2, FGF22, IFITM1, JADE2, EIF3F, TRAPPC4, APOA1, IL34, IFITM5, STOML1, RPS3, ITGB3, LIF, PKHD1, CENPV, SGCG, TMEM214, RPS17, RPL23A, CYGB, SEPTIN6, ATP5MK, CFAP77, SRD5A3, FNDC5, MIX23, NCAM1, RPS7, ISL2, LYPD6, MRPS28, SAPCD2, COXFA4, PM20D2, YIPF7, SRL, VASH1, NDUFB6, FKBP3, ATP6V0E1, GPHB5, ATP5PB, SLF2, PHPT1, NSDHL, EFR3B, PPDPF, TPP1, FGF2, MAP3K6, SEC61B, RPS27L, HSPE1, MRPS11, AGTR1, ROMO1

Column: Table_4.xlsx-12hpi-LOC113845379
Caption: Click here for additional data file
Genes (87): SLC4A4, STOX2, BATF3, MEIS2, AMH, TIFA, ACER1, WLS, PFKFB2, MDFI, SKP2, PKHD1, TRABD, ITGB2, UNC5C, MLLT6, OGDHL, GPSM1, MERTK, KIF17, CREB3L1, CD86, HHAT, NQO2, UVRAG, PDE11A, ARL10, SPPL2A, SPDL1, HM13, KANK3, KLHDC8B, PCDH7, NSDHL, AXDND1, SUGP2, PABPC4, PRKCB, ABCC9, DDOST, PRELID2, SCARF2, SLC2A2, FHL3, ITK, DTX2, PLEKHG4, SLC8A1, RNLS, ITGB3, RIMKLB, ACSL6, KAZN, ING4, SYNGR1, RBM45, FBXL4, ST6GALNAC1, UFD1, DBF4B, EEF1A2, BRK1, TGFB2, VASH1, ANPEP, COXFA4, SBNO2, EVI5L, GRIA3, BEND6, DPH6, EMILIN3, ENTPD1, DENR, ENY2, MVB12B, SLC25A26, STRBP, SDK1, PGD, HSPB2, CDK6, C1QC, FKBP10, YEATS2, HACD1, NLGN1
